Source: Rummagene, which extracts columns of genes from supplementary tables. Genes are given as human symbols even where the study used another organism, and not in the table's order.

Genes (21): LBP, ITIH1, YIPF1, CD14, SAA4, IL1RAP, ACTB, HP, C1QC, CFH, HABP2, APOC3, F10, VNN1, PON1, COMP, APOC4, CD59, CA2, GPLD1, CRP
Column: fvets-08-723898.nxml--Unnamed_1
Caption: results, which revealed 26 DEPs. The specific information concerning the DEPs is shown in **Table 1**  Proteins showing significant differences in abundance between plasma from cows with subclinical vitamin E deficiency and healthy controlCRPHPAPOC3–APOC4VNN1CA2SAA4CD59PON1ACTBLBPGPLD1C1QCYIPF1CFHIL1RAPITIH1F10HABP2COMPCD14

Paper: PMC8703030
